Source: Rummagene, which extracts columns of genes from supplementary tables. Genes are given as human symbols even where the study used another organism, and not in the table's order.

Genes (20): AIFM1, CASP3, CAT, COX7A2L, COXFA4, CPT1A, CYCS, FIS1, NDUFA10, NDUFA2, NDUFA7, NDUFB1, NDUFB11, NDUFB4, NDUFS8, PRDX5, SDHA, SDHB, SOD2, UQCRC2
Column: pone.0040690.pdf-1-Unnamed_0

Genes (7): ACAT2, CAT, FDFT1, FDPS, HMGCS1, LSS, PMVK
Column: pone.0040690.pdf-2-Unnamed_0

Paper: PMC3422349
